Paper: PMC9101749
Source: Rummagene, which extracts columns of genes from supplementary tables. Genes are given as human symbols even where the study used another organism, and not in the table's order.

Column: cancers-14-02307.nxml--ADAMs
Caption: of GI cancers. The significance of selected ADAMs in GI malignancies is presented in **Table 2**  The significance of selected ADAMs in GI malignanciesADAM8CRCPCLCADAM9Adam10HCCADAM12ADAM15ADAM17ADAM28
Genes (8): ADAM9, ADAM17, ADAM28, ADAM15, ADAM8, HYCC1, ADAM12, PC
